Paper: PMC11472886
Gene lists read by software from the paper's tables and supplementary files (Rummagene). Names were converted to human gene symbols, whatever the organism studied; row order is not kept.

Column: iovs-65-12-19.nxml-Table-Gene_name
Genes (7): CCNT1, CD68, CX3CR1, MPO, P2RY12, RPL13A, TMEM119
